Paper: PMC8817119
Gene lists read by software from the paper's tables and supplementary files (Rummagene). Names were converted to human gene symbols, whatever the organism studied; row order is not kept.

Column: JCMM-26-671-s002.docx-0-Supplementary_Table_1_RNA_binding_proteins_experimentally_verified_interacting_with_the_lncRNA_U73166
Caption: 43 We found many RNA‐binding proteins (RBP) that directly interact with lncRNA U73166 (Table **S1**)  Table S1  Click here for additional data file
Genes (46): LIN28A, AUH, U2AF2, FUS, U2AF1, VIM, NONO, FAM120A, SAFB2, NOP56, HNRNPUL1, DDX54, SLTM, DKC1, FMR1, CSTF2T, IGF2BP2, LSM11, BUD13, PCBP2, ELAVL1, SRSF1, GTF2F1, RBFOX2, ZNF184, ADAR, AIFM1, PRPF8, NUMA1, HNRNPA2B1, TAF15, SRSF9, DGCR8, EIF4A3, SRSF10, TIA1, HNRNPU, NOP58, RBM10, HNRNPA1, ILF3, SMNDC1, HNRNPK, FBL, XRN2, RANGAP1
